Paper: PMC5293214
Source: Rummagene, which extracts columns of genes from supplementary tables. Genes are given as human symbols even where the study used another organism, and not in the table's order.

Column: pone.0171492.s001.xlsx-Ki67-Unnamed_1; pone.0171492.s001.xlsx-Sox9-Unnamed_1; pone.0171492.s001.xlsx-OCND-Unnamed_1; pone.0171492.s001.xlsx-Ki67_2-Unnamed_1; pone.0171492.s001.xlsx-Sox9_2-Unnamed_1; and 1 more
Caption: Study data.(XLSX)  Click here for additional data file
Genes (25): ACKR2, ATP5PF, CD80, CENPX, DIO2, DIO3, ENPP3, F10, F11, F12, F2, F3, F5, F7, F8, F9, H1-0, HMX1, HSPB8, MAB21L3, NDUFA2, PLEKHM1, RLN2, UBA7, USE1
